Paper: PMC11637725
Gene lists read by software from the paper's tables and supplementary files (Rummagene). Names were converted to human gene symbols, whatever the organism studied; row order is not kept.

Column: BJH-205-2327.nxml-TABLE_2-Molecular_subtype
Genes (22): ARID1B BCL2 BTG1 CD79B CREBBP CXCR4 EP300 ETV6 FAS GNA13 H3C2 KMT2D NFKBIA PIM1 PRDM1 SGK1 SOCS1 STAT3 TET2 TNFAIP3 TNFRSF14 TP53
